Source: Rummagene, which extracts columns of genes from supplementary tables. Genes are given as human symbols even where the study used another organism, and not in the table's order.

Genes (5): TNF CCL2 CXCL10 IL10 IL6
Column: 41390_2013_BFpr2012163_MOESM4_ESM.doc-0-Unnamed_0
Caption: and nasopharyngeal aspirates in the three patient groups are summarized in Table 2 and **Supplementary Table S1**  Supplementary Table S1. (DOC 43 kb)

Paper: PMC7086553
